Gene lists read by software from the paper's tables and supplementary files (Rummagene). Names were converted to human gene symbols, whatever the organism studied; row order is not kept.

Genes (11): BIRC5, CCND1, CDKN1A, MAPK13, NOX4, PHLDA3, PLAC1, TNFRSF10B, TP53, TRIAP1, ZMAT3
Column: nihms-1897790.nxml-Table_1-Assay

Genes (12): BIRC5, CCND1, CDKN1A, HMOX1, MAPK13, NOX4, NQO1, PHLDA3, PLAC1, TP53, TRIAP1, ZMAT3
Column: nihms-1897790.nxml-Table_2-Unnamed_1

Paper: PMC11905286
